Gene lists read by software from the paper's tables and supplementary files (Rummagene). Names were converted to human gene symbols, whatever the organism studied; row order is not kept.

Genes (98): RRS1 DUS3L EXOSC1 MED18 EXOSC10 FCF1 UTP15 EXOSC4 IMP4 DDX52 TMA16 POLR2E UTP6 TGS1 RRP8 HGH1 POLR1G NSMCE3 KRI1 FAF1 RRN3 WDR4 ESF1 MBD5 PWP1 TBL3 UTP25 NOP53 TRMT61A HAS1 CDH17 RBM28 NOP58 TTC4 OGFOD1 RPH3AL POLR1A PRB1 KCNH2 ECM1 POLR1F PWP2 RAI1 KRR1 RRP12 SOFU1 TRUB1 TSR1 UTP3 NHP2 TRMT10A PUM3 NSA2 POLR3D ELP3 RSL1D1 DPH2 DNTTIP2 GDF5 LRP1 POLR1E RCL1 PES1 TSEN34 UTP4 CTU2 NOP9 NGDN TSR2 RSL24D1 EXOSC3 MRTO4 RPF1 TRMT11 COQ6 DDX47 PTK2B AATF METTL3 NIP7 ATAD5 BMS1 MAK16 NOP2 POLR1C PPAN NMD3 MPHOSPH10 METTL1 DNAJC24 RPF2 SENP6 PAK1IP1 LTV1 TRMT1 EBNA1BP2 ARF3 NOP14
Column: 1471-2164-14-196-S2.xls-RibiGroup-Unnamed_1
Caption: we performed enrichment analyses on each of the eQTL modules using two knockout datasets [19,**2**]  Additional file 2Supplementary GFlasso results  Click here for file

Genes (25): NSMCE3 TTC4 WDR4 ELP3 MRTO4 POLR2E TRMT11 RSL1D1 POLR1A NSA2 ELAC2 MPHOSPH10 RAI1 CFB PWP1 RRP12 NMD3 RPF1 RPH3AL WDR3 NGDN ARF3 MAK16 MAPK1 TSEN34
Column: 1471-2164-14-196-S3.xlsx-normalization_by_total_acounts-Unnamed_1
Caption: strain under normal and heat shock conditions, and then compared normalized expression levels of 4**3**  Additional file 3Supplementary knockout experiment results  Click here for file

Paper: PMC3616858
